Paper: PMC8016736 (part 2 of 3)
Gene lists read by software from the paper's tables and supplementary files (Rummagene). Names were converted to human gene symbols, whatever the organism studied; row order is not kept.

Column: NIHMS1664991-supplement-1664991_Supp_Tab2.xlsx-Thickness_Cor_Stats-Gene
Genes (94): PRCP, ZNF391, GPR132, EYS, VWA1, BMP6, C20orf202, CHCHD7, SIRT2, TMED8, DRICH1, PACSIN3, HMG20B, FAXC, SLC26A2, INAFM1, DENND1C, HOMER3, HSD17B12, MED21, CORO2A, GLP1R, RBM4, ARHGAP45, INSIG1, A2ML1, C1orf54, GIPR, TGFBR3L, PARN, SSNA1, TUBA1B, DDX39A, FAM117A, SLC6A13, ARL5C, D2HGDH, STC1, ABI2, MOGAT1, RTL8C, MICOS13, GJB2, VEGFB, SCAND1, RPL29, DECR2, TIMM17B, PDZRN4, RASSF3, ZNF497, HDDC3, PRLHR, CYP11A1, EXO1, UAP1L1, PUS7, TSPAN18, SHBG, MAGEC3, TIGD6, SLITRK4, CAVIN2, SOX10, PKP2, NOXA1, OAS3, WDR54, FSTL1, FOS, NKX2-2, PCK1, VSTM5, CAPN10, FAM20B, CNTD1, SRGN, TMEM41A, SERPINI1, HSD17B1, TRIM39, SCO1, RPL39L, MR1, ZMYND15, NDNF, CALB1, SPP1, SCARA5, CFAP61, INKA1, AIFM2, FOXF1, PHLDA1

Column: NIHMS1664991-supplement-1664991_Supp_Tab2.xlsx-Thickness_Multivariate_Stats-Gene
Genes (104): C6orf118, CTSD, TTC14, IPO5, AGER, TYW1, POMZP3, MT2A, GPNMB, RHEB, SLC12A3, GAL3ST4, NKX2-2, UMODL1, RCVRN, RBM12B, RAB11FIP1, APOL2, SATL1, GPR6, SEL1L3, KCNA4, CSRP1, REC8, EFCAB7, PEX16, BCL2A1, ZNF358, RPL9, IL18BP, RPL10, PANK1, CDC42SE1, ZAR1, VSIG1, PMVK, LIG4, POP7, FOSB, POU3F3, LRFN4, FHAD1, NUP188, LY6H, FES, SAA2-SAA4, ITGA2B, ETV5, DEPDC1, TMC8, SLC25A39, NXPE2, HYAL1, ZNF555, NDUFB7, ROCK2, CPS1, STAT5B, ZNF706, NDUFAF3, RGS7BP, AMMECR1L, SLFN11, STK16, PACSIN2, TTC38, GPSM3, ARHGAP45, LTB4R2, TRABD2A, MYO9B, SRPX2, PEX3, ANKRD55, RAB24, APBA2, PIK3R5, DTWD1, PCLO, DUSP1, LMO7, DGAT1, RNF208, NFE2L3, SLC10A4, CD83, C8orf89, CCDC117, ZRANB1, FOS, CDC7, PSTK, PALMD, ZNF324B, HBB, DACT1, KCNJ10, ARHGEF12, GPC2, CALB1, CACNG1, MAN2B1, EGR2, SIK2

Column: NIHMS1664991-supplement-1664991_Supp_Tab2.xlsx-Mem_Perf_Cor_Stats-Gene
Genes (348): FYTTD1, SUPT7L, CCND3, SLC16A14, TAB3, SMIM20, BUD23, SELENOS, DGUOK, METAP1, ACAT2, HLA-DPA1, RCL1, PLA2G12A, OR14I1, ZNF333, SAMD5, HIRIP3, GBP4, DYNLT3, EFHD1, RPLP2, EVA1C, MLXIP, ARHGDIB, RPA1, KLF15, FBXO42, BLNK, NEFM, RRN3, VPS37B, SCUBE1, CCDC12, IL17RB, DYRK2, ATOH8, RBBP9, WASF2, SNX20, PCSK7, METTL16, VIP, TFCP2, GPR161, NUP42, JUP, PLSCR5, ACOT9, PTBP3, PON2, BEND4, VDAC2, DENND2B, PRR5, MAFF, RECQL5, PPP1CC, NLGN4X, SRPK2, CLASRP, RAP2A, PURG, GPR22, TUFT1, CLEC2B, NCKAP5L, CDH23, PDAP1, MSH6, GABRA2, NAA30, AP3M1, STXBP6, TAF9B, CREB3L1, NDE1, LPAR6, HMOX1, DEPTOR, XPC, PCNP, KCNG3, ARHGAP12, RPS6KB1, SEC14L1, TRAPPC11, PTPN14, TBCE, CDK11B, DUS2, SYAP1, C14orf119, ACACB, SAFB, ZNF587, SMC1A, CD48, NFKBIZ, RALY, KCNJ16, TAX1BP3, CERCAM, NDUFA6, CLDN10, NAT10, CSE1L, SRSF6, ADAD2, HS3ST1, RGS5, SLC27A5, MACIR, CCNT2, PHF8, RIIAD1, MAN1A1, SNORC, CCDC40, FNDC9, RANGRF, TRAPPC10, VSIG10, COMMD1, ORMDL1, CLEC9A, TSC22D3, CAVIN1, PCYT1A, ZNF142, SERTM1, ABHD6, C6orf141, USP12, AIF1, FAS, PSMB1, ZNF544, NSUN6, RAVER2, PCNX1, NMNAT1, LRATD1, DNAJC4, HPS1, MICALL1, DGKE, CASTOR2, ACTR8, AMPD3, FUT9, DDIT3, RRBP1, LYZ, FBXL5, FGFR1, IL33, ZBTB16, TRIT1, ZNF804A, TACC3, MVP, IL10RB, NPR1, ABTB2, DCTN4, PTCHD1, CHRDL1, ADSS1, XPR1, LRRC3B, TNPO1, PEX1, GATAD2A, EMC6, WIF1, CHI3L1, SPA17, CPEB4, SEC24B, CPB1, SHMT1, FTSJ3, DENND2A, DUSP14, KRI1, PANK3, TPTE, BMP8A, ZNF775, LSG1, ABHD12, SDCBP, CGGBP1, SLCO1C1, SLC4A8, LRRN3, CRTC3, PGM2, GSTM4, CCDC32, GABPB2, MEI1, FTSJ1, KCNJ5, TRIM56, HOOK2, PCDHB16, RPS27, BCL2L13, BCAR3, IKBKB, SNX29, CX3CR1, INPP1, ZNF586, SMOC1, LRCH2, BHLHE41, SLCO3A1, CLP1, NKD1, B2M, TRIM59, KIF19, ATP5MG, SLC38A10, MIP, RGS9BP, CXCL14, RUFY1, SIL1, MPEG1, IFT54, RHOT1, TAB2, TIMELESS, LAIR1, FAM135B, SPATA22, MCAM, SPACDR, FAM199X, ENTPD5, MTF1, ZHX3, RPS26, GPM6A, LYST, NETO2, RCHY1, KCNN2, SEMA3E, EXOC5, TNFSF10, OGFOD3, ZNF787, SOX4, ANP32B, MPHOSPH8, HOPX, KCTD4, NFKBIA, CLMP, PCDH8, TSSK3, TMEM132C, LRRN1, DGKA, DPF3, CALHM2, INO80, CCDC9B, PDCL3, HNRNPM, SMOX, FARSB, IFFO2, CRISPLD2, NUDT16, NIBAN2, TMEM200A, NR0B1, UGCG, TACC1, ABITRAM, STX8, INSC, CFDP1, FAM50B, DHODH, ANOS1, MFF, ITGAM, PLET1, NCOA7, AKAP6, STX6, ZDHHC21, TENM2, SMPDL3B, PSMD6, SH3PXD2B, RAD1, NXPE3, METTL21A, TMEM170B, SEMA3A, FAM222B, CREBL2, BBS12, FKBP5, ADAMTS16, SLITRK2, ZBTB3, C1QB, TFAP2E, FZD3, IGSF6, ABCG1, CTNNA1, FBXO24, LRRTM2, SAFB2, SUSD3, MGAT4A, SLC35E3, NUCLEOLIN, TMEM69, STX4, ARHGAP42, NOA1, STRIP2, ADAM9, DENND4A, HIF3A, MREG, GLRA3, ATF2, WDR36, TBC1D10A, CUL4A, CRIP3, PIK3CB, RAPH1, CHI3L2, CD14, FOXO3

Column: NIHMS1664991-supplement-1664991_Supp_Tab2.xlsx-Mem_Perf_Multivariate_Stats-Gene
Genes (1198): DYNLT1, DNALI1, HECTD1, GPX3, REC8, PPM1M, SLC7A4, NCOA6, RPS5, NT5C, DDX55, IFIT3, ERMARD, UROD, A2ML1, MRPL41, EPOR, FAM24B, FGFRL1, SLC25A39, SSTR3, ZNF283, OPN4, TAS2R8, IRF3, NLRP14, TEAD3, ZBTB34, TET1, GPR153, EIF3G, TCEANC2, KRCC1, DSC1, NLGN4Y, ZNF793, EFCAB7, MAPK3, FERMT1, KRABD4, FAM43A, PCK1, ZNF710, ABCG8, EIF2B2, MIB2, NKTR, DNAJC13, DDX43, SRA1, STK16, ZNF224, PCDH20, CACNA2D2, CABYR, NUP37, ANK1, TBCB, SPICE1, UBB, TSPAN2, BSPRY, ITGB3BP, SLC15A4, S100PBP, PDP1, ZNF510, ST6GAL1, ZCCHC8, JMJD8, WWP1, CCDC93, MTF1, ADGRA2, ZNF326, LBHD1, MTF2, FBXO4, CLCN1, PGM5, TPBGL, DXO, LAMB4, CFAP97, C2CD4A, ARID1A, NDUFB9, PCYT1B, KCNJ2, HNRNPDL, YLPM1, SIGLEC8, RBM12B, NSUN6, POLR2E, FES, ZNF429, H4C5, UMODL1, NCBP3, TDRD6, POLR3B, GPT, ZFP62, LSM10, EXOSC7, NEU1, RIF1, TMEM129, PNMT, ZFP90, EMSY, YME1L1, OXSM, RPL9, GLT1D1, DNAJC4, LY86, CEP95, PSMB6, BDH2, SH3GLB1, DEPP1, PCBD1, SLC26A3, IFI27L1, ETNK2, TIMM17B, EIF3J, PLEKHD1, RP1L1, SPACA9, C1QL2, ERCC1, CLMP, RPL38, SMYD5, RGS13, HSD17B7, SLC27A3, CDH13, GINS4, GAR1, SLC29A1, C8orf89, MYH15, KNOP1, PLAU, COPS7A, HES6, FHOD1, ZNF44, TMEM26, HABP2, TPM4, ACSM5, CFAP263, MTHFSD, EGR2, GOLGA8M, COX10, PHAX, ERMAP, TUBA1B, GART, USP27X, MCMBP, TMEM258, GIMAP8, OLFML3, LPAR2, ZBTB40, AKR1C1, FADS3, DEFB134, FHIP2B, INTS7, GSTO2, NEK5, ZNF397, WDR35, LSM14A, KTN1, YIPF3, ZC3H6, NCK2, FABP6, CDIN1, FAM81A, OPRK1, RNF123, DGAT1, PCK2, TCEA1, FKBP15, TTC32, ALG6, VWA3B, MDM2, MIX23, ABHD14B, MEA1, GDF10, CRNKL1, MRPL45, FMOD, TBC1D8, CEBPB, POPDC3, SLC7A10, POLA2, SLC25A18, RAD50, RAD23A, HSPH1, DPH2, MCM10, STOML2, ARNT2, XTBD1, NELFE, RPS15A, RNASEH2C, DDX25, SDAD1, JTB, CPED1, SLC35C1, DEMA1, UPB1, FADS2, PSRC1, SLC5A4, PPIP5K1, ARSA, BST1, GPS1, PTGFR, ADAMTS7, EIF5B, CFAP74, SUMO2, ANKLE1, KIAA0232, NKAIN1, FSHR, LY6H, CASS4, TSLIG3C, MTDH, ARHGAP11A, ZNF563, PSMD11, ZNF763, TSPAN8, FAM186B, PSTK, ZNF155, IRF8, INCA1, SLC25A28, PBX2, KDELR1, TTLL9, RING1, CCDC77, MPZ, AGA, HNRNPD, PPFIA1, RBM10, NCKIPSD, RHOG, MAPK13, RSPH9, MBLAC1, ALG11, ARHGAP9, ZNF688, INTS12, SYT12, ZNF208, GINS3, PSMA1, FILIP1, APRT, SCML2, CHIT1, NDRG2, GPC2, RNF208, RFC3, UTY, RPS19, TMEM200B, NUDT6, CCDC15, GAL3ST3, ZKSCAN8, SEC16B, C2orf76, CA5A, SERHL2, APOM, SREK1IP1, BNIP2, PPP3CA, MAD2L1, ZNF557, ALKBH6, RACK1, DBNDD1, LMLN, FARSA, COA3, CARTPT, CD163L1, RFNG, KLK5, CTCF, OTUD4, OR2D2, VASN, ZBTB14, APTX, SNCG, ADAMTS20, ABHD12B, ARRDC4, SYT6, ZNF714, ZNF251, SYNCRIP, DSTYK, PCCB, KRTAP5-11, MACO1, MSH6, CCNK, AMACR, CD6, WDR6, GAGE10, TIMM50, LRIF1, PNPLA4, FLYWCH1, MCM2, FYCO1, CDH11, COQ6, ZNF430, ABHD17A, NDUFAF3, LTAP1, POLDIP2, NINJ1, FGF20, SRARP, BLVRB, LRRC10B, LINS1, TACC3, ISM1, MMP15, CSF2RB, TRIM65, DTWD1, BCAM, CIDEA, RBM45, SLC19A2, RAPGEF4, TMEM259, E2F5, CLDN1, GARIN1A, NAIP, VSNL1, MEIS2, ZNF189, DRGX, C2CD2L, TRMT10B, PCDHB13, REEP6, IGF2BP2, ADAM2, CDKN2AIP, MYBPC1, EIF3L, SECISBP2, TAF3, TESC, ZNF626, ZDHHC11, ARID4B, VEGFB, CEP295, SNRNP25, MAPK11, SMC2, KXD1, ANGPT4, KRT17, PCDH8, CRABP1, SOX15, GUK1, FGR, UAP1, GEMIN8, DCTN3, ZNF35, SULF1, LHFPL2, RPP38, GRIK3, PLAAT1, C2orf66, SETD2, C3orf18, SYNPO2, APOOL, ZNF836, TGDS, MALSU1, VAMP5, CSTPP1, SENP8, FBXO2, TSEN34, MRPL49, NUDT14, PORCN, MBD6, PSMC1, FIRRM, SLC30A8, ZNF527, MROH9, WDR4, FAM81B, COQ2, SCN1B, CDC20B, RAMP2, RNPC3, RPL8, CEP152, ZSCAN32, FOXRED2, CERT1, GALNT9, EPHA8, APBA2, ASB13, NOL8, ZNF610, MYBL1, BPNT1, CBX3, DGKQ, SLFN5, BLMH, MGA, GPX4, CAVIN3, DSCAM, MFGE8, RPS3, MTERF3, ZNF45, SV2B, RBM25, NUGGC, CKAP5, DDX5, CAMK2G, CYP4F11, BCCIP, TCEAL1, RPS17, MAPK12, H3-3A, NANS, INKA1, VAT1, GPRC5C, NTNG2, ZBTB24, KCNK17, RPL35A, DISP1, DCXR, ZNF337, PAPPA2, DDX21, DUSP1, HNRNPU, MAP1LC3A, EFNA5, ALX3, CCNA2, DPH5, GTF2I, NBN, HAUS1, CFAP299, FEZF2, SAA2-SAA4, RPS6KA2, ODF2, SCAF4, RFX5, RTF1, CACNA1H, MT2A, BCL2L2, FAM229B, PEF1, PRPF38B, UGGT1, FAM149B1, UTP14C, AMMECR1L, EMC6, TMEM86B, CLDN5, TSEN54, BOD1L1, MIS18BP1, MAP3K7CL, ZNF724, STAT6, NSRP1, PRSS55, PRRC2C, ZNF225, HPS6, CTTNBP2NL, PLAC8, POLR2I, REXO1, CEP135, FBXO25, ATRNL1, C6orf52, NOC4L, TCTN2, RP9, FADS6, RBM41, BBLN, CACNG5, FNDC4, ALOX5, PPP1R3A, A1BG, RABGGTA, PSMC4, SLC2A4RG, SERPINF1, SLC35D1, RESF1, CDKN2C, ZNF593, RAC3, CYP4X1, TNNT2, SLC17A5, GPAT3, SMC3, ALDH16A1, MATR3, TBCC, ITSN2, PTCD2, PARP2, CEP104, KIF15, CPLX1, PLAGL2, ZC2HC1C, GTF2H2C, HBB, S100A6, TXN2, RBBP6, NPFFR1, NFE2L3, HGH1, SKP2, ABCC12, NPL, NDUFC1, TLCD3B, EPHX1, CEP57, PUS10, GK5, CTXN1, LY6E, RNF41, FBXW5, GFER, C11orf58, CHPF, CPAP, RILP, CDK20, ZFP37, PLTP, PTPN12, CRAT, CYGB, MKX, PCED1A, COX7B, ZSCAN12, SSU72, FKBP8, NUSAP1, LAMC2, NDUFB7, TIAM2, CNST, CCDC181, RPL36, PCP4L1, TYK2, PITPNM1, AAMDC, ERICH1, ZNHIT6, TEX11, DLL1, ZNF701, DRC9, SLC35E3, IZUMO4, MS4A14, L3MBTL2, ZNF729, INTS1, PTPRU, ZNF235, ACTL6B, KLHDC3, PAXIP1, SULT4A1, NBPF14, DCAF7, RPAP2, SLC25A5, ZNF197, ZNF277, KIF3B, WFDC1, HMGN2, RBM5, PRRT4, UBXN1, APCDD1, RPL35, KIDINS220, LAMB2, ZNF600, CCNE1, AQP9, GET3, MOB3A, CLK4, PRKAR1A, USP48, CNKSR1, GOPC, FAM3A, TAF6L, ZNF549, MGME1, PCGF1, RPS9, PRPF40A, ANKRD12, ZNRD2, IWS1, TEDC2, CKMT1A, ELAVL4, ENTPD2, GLI1, HAS2, USP7, ENO3, SRL, RASGEF1C, APOL2, BCKDK, SRPX, RSRC2, EPN3, POU3F3, SNIP1, FGFR3, ZNF2, SLTM, DUT, TTC39C, AP5B1, PCBD2, CCDC152, GBA1, LAMA5, CEP162, KCNAB3, ABTB1, VIP, ACTMAP, MID1IP1, RPS7, ATRIP, C3orf70, ZNF565, TMEM176B, KCNQ4, ANKRD50, FDPS, GAN, GOLGA8R, PRDX5, CLPX, ADCY9, S100A1, FERMT3, ZNF324B, GINS2, ADAMTSL4, PZP, THOC1, USF3, TMC3, TRPM4, GUCY2D, DCTD, MINAR2, LYSMD2, LMNB1, SMU1, TMEM214, NOXRED1, CCR1, SETX, GTPBP3, TSPAN33, HMGB1, PDLIM4, BAK1, FLVCR2, IRS4, GCNT4, ATF7IP, SLC35B2, ARID5B, PODN, BCL9, SLC15A5, HSPA12B, ADGB, UCK1, GRINA, ZNF75D, BTD, USP9Y, ZNF226, UBXN2B, INPP5F, CXorf38, PRRG4, CUL4A, TP53BP1, CACNG1, ZSCAN9, CEP57L1, SF3B1, PACRGL, ELOB, TAGLN3, PGAM2, CPNE8, SLC38A3, FKBP10, HMGN3, SLC39A13, PBDC1, BET1L, DEPDC1, TOM1, OXA1L, GPR6, DLEC1, YPEL3, CASQ1, ITGB4, FHL3, DDX46, KAT6A, NRG4, CD247, TRPV2, FKBP2, DMAC2, COX19, TPRG1L, ULK3, SRGAP2B, PIGP, GRWD1, ZKSCAN2, COQ10A, ARHGEF17, AIMP1, VDR, DMKN, AMPH, TDO2, TP53I13, SMAP2, PPM1D, C12orf57, P2RX6, DNAJC30, SPEN, TBCCD1, TLE5, HLA-C, GNB1L, ARHGAP6, HINFP, CCN1, PPIG, IGSF9B, NCF2, ELFN1, CFP, SYNGR2, ANKRD29, DPP7, RPLP0, OBSL1, MSS51, PSEN2, ENTREP2, FXYD6-FXYD2, HSPD1, BCDIN3D, ZNF358, DNASE2B, SCAMP4, VSTM5, SNX4, ZNF180, NUCLEOLIN, MST1R, ZNF503, SANBR, NEMF, KIAA0319, EXOSC4, TGM1, TPBG, POU3F2, TSPAN7, ASXL3, GTF2IRD2, DNAJC24, XPA, RNF166, UBN2, TRIR, AGFG2, PARP10, CEP83, TMEM107, CAT, WDR3, S100A11, ASB9, FIG4, OGDHL, GLIS2, DPF3, PEX11B, TRPC7, ZNF441, SON, AVPR1A, FSAF1, SNAPC1, ZNF507, PAXBP1, KCNN1, FZD8, HTATIP2, CYP24A1, CRTC2, YTHDC1, ENPP5, KMT2E, ARHGDIB, FRRS1, EIF2S2, ZNF37A, PEMT, TGM2, ANGPTL5, KDM5C, RNF31, AMZ2, SLC12A6, COPS6, ACTL6A, TOP1, MT1M, ZNF300, HLA-A, GLB1L, SPPL3, MMRN1, TRIB3, NSUN7, TMEM236, FASTKD1, BAZ1A, APBB3, CYP4A11, SLC38A10, SORBS3, ZC3H7A, ATP5MC1, WHAMM, ANKRD30B, LRRC75B, UVSSA, ACTR1B, IFNAR2, NR4A3, IFI6, CCNF, SPDL1, NUS1, TMF1, CAPN14, PHB2, KCND3, ERLIN1, CARD8, PAK1, MAGOHB, TMSB15B, SMIM10L1, C11orf71, SNAPC2, HEATR3, HSD17B6, ZNF599, TEK, JUNB, NRDE2, GLIPR1L2, EPHB4, RFTN1, ZNF555, SMARCC1, MAP3K12, INPP5J, RPL13A, DOCK8, CNPY1, P3H4, HSPA4, SHH, LRFN4, ZFR, CDKN1A, LRRC3, SLC45A4, ARHGDIG, ERI2, RP1, LGALS1, CWC27, NCOA5, CHST1, TRIM5, TUBGCP4, CNOT6, PMVK, MTX3, ZNF234, OR2L13, LCOR, DCP1B, AKAP3, UPF3A, TLCD5, HYKK, PKDCC, NUCKS1, ZC3H13, TDRD7, ZNF345, NLE1, SLCO2A1, JMY, LIAS, VGLL4, LPAR5, VEGFC, RTN4RL2, HAPLN4, SACK1H, RPL32, SLA2, ADRB1, KCNC4, MCM9, H2BC13, PBK, PNN, NSD1, ZSCAN23, LIMD2, MLXIPL, KLHL38, MIMS1, SLCO5A1, DDX18, EIF2S3B, RUNX1T1, MTSS2, ADNP, AMIGO2, TIGAR, CTSZ, PCDHB2, NUDT16, ZNF76, TSGA10, POP7, WFS1, INTS4, SEPTIN9, DOCK2, LMNB2, CORO2A, S100Z, NME4, CCDC73, PRMT1, TOR2A, INF2, SNW1, CLDN20, CELF2, CHMP6, IER3, CD14, FBLL1, MYH13, NOP10, SAXO4, NUPR2, USP18, RECK, CD48, CSDC2, C16orf89, SMYD1, UBASH3B, IMP4, MEPCE, HSP90AA1, CCAR1, TRAF3IP3, GBP3, BIN2, LUC7L3, KCNV1, CHI3L2, FAM168B, PCDH11Y, ZNF689, RNF24, RBBP5, GDPD2, PRR13, ID1, AGT, SLIT1, SLC25A3, LIPT2, ZBTB10, TMEM120A, LAT, ZNF84, GALK2, KPTN, PHKG2, RFXAP, UPF3B, KDM4B, ADAM28, COL6A1, EIF6, C1orf174, CCDC47, INHBA, DNAH11, TRO, PIWIL2, ABCG4, PRIMPOL, EIF3I, C1orf105, SGCG, HNRNPA2B1, ROCK1, SCYL3, AXL, LPAR3, ANGPTL4, COX7A2L, PTGES2, CTSF, TAF10, LMAN2L, ZNF615, ADRA1D, GOLGA4, ZFP69, MAMDC2, NOP53, INPPL1, TRIM4, SRCAP, PASK, SPON2, CEMIP2, CEND1, TTC9C, ZNF182, SLC28A1, MPHOSPH6, YBX1, DIPK2B, CRYGS, RPL18A, RHEB, CFAP96, RAB7B, DNAJA2, PLA2G4E, SINHCAF, POLG2, AGBL3, GHDC, ZBTB7C, FOSB, BRICD5, INTS10, UTP20, PRRT3, DDX60, FCER1G, ZNF627, VPS25, GSTP1, TTF1, SLC45A1, TTC39A, ERAL1, C14orf93, CETN3, CCDC112, TRIM56, PIM2, GEMIN5, PEX3, VRTN, SSH3, PPP1R21, HEATR5A, DHX29, CATSPERZ, MRPS5, FGD2, AANAT

Column: NIHMS1664991-supplement-1664991_Supp_Tab2.xlsx-Math_Cor_Stats-Gene
Genes (1414): DYRK1A, DGCR8, ABRACL, ACP1, TMEM186, PTPRD, DCHS2, ZGRF1, PABPC1, PTGES, PPP2R2B, MYO1C, MTHFSD, RDM1, TMEM237, BIRC2, HEPACAM2, SLC5A5, DUS2, PROX1, KAZN, COX10, SF3B1, TMEM229A, GMPPB, RPL22, JAK1, ZNF681, RAB3B, GSTCD, NIFK, CNEP1R1, MYL12A, SARM1, ALS2, ARID5B, ADNP2, COG7, CD226, STARD3, IFNLR1, P4HA2, TOPAZ1, GANC, CLTA, SYNM, ADAM12, CCDC69, TBC1D12, ZFHX3, CARF, PRR5-ARHGAP8, TCF24, TDRD5, NIPA2, CCNE2, ATXN3, NEU1, NBPF19, DCTN2, GRSF1, CHD8, PLAG1, APLP2, ZNRF3, KAT8, PPP1R13B, XKR7, SLC12A4, EZR, SHANK1, ABL1, USF1, GFER, SGCE, PDE12, MMP2, ZXDB, TMEM53, GGPS1, H2BC26, RAB7B, ASTE1, PGAM1, TSPAN10, RIC1, SLC7A5, MAPRE1, KLHL22, MSANTD3-TMEFF1, C17orf75, TMPRSS5, BOLA1, SLITRK6, ZNF710, RIOX1, MAML1, PRCP, KBTBD3, C1orf94, RITA1, STK35, LDHAL6A, MANSC1, SAFB, WDR37, GAD1, CAND1, SLC25A21, XRCC4, TSPAN19, CBFA2T3, GOLPH3, ZSWIM9, BID, BTBD1, WNT10B, MTPAP, BMX, PDCD11, TMEM131, RRM2B, NPFFR1, POT1, CCDC149, KIF5A, SETD9, TAF9B, RYR1, MARVELD2, PDE1C, KIAA1143, BLID, DCTN4, AMDHD1, ZMYND8, DMAC2L, UBA2, KLHL35, PCNT, SLC38A9, SLC3A1, PGAP2, TMEM43, NBPF10, NUP58, AXDND1, SQSTM1, VTA1, NEK3, PCP4L1, KLHL2, PYURF, MIDN, AKR1A1, CDK6, MGME1, TXNDC9, WNT7A, CCDC97, ZDHHC24, BTBD9, UBE2Q2, TMEM9B, BLTP1, COMMD5, SOSTDC1, RCOR3, AHNAK, POLA2, TSEN54, SLC25A32, UNC13A, BCL9, PTRH2, MAT2B, GOLGA5, TFPI2, ZC3H11D, ATP5PB, AFF3, C18orf54, FUT8, ETNK1, UBE2D1, PAG1, NAA30, ENOX1, ANKRA2, SGMS1, PARK7, TNKS, PIGG, ITGA10, C19orf18, RBBP9, VIP, GAB1, TNR, C11orf71, ERGIC2, RIPPLY2, ANAPC4, PKDCC, RASSF7, SAA2-SAA4, ADNP, TMEM86A, HMGCL, ERMARD, TBPL2, ARPC4-TTLL3, ALDH6A1, HM13, CGGBP1, C2orf76, RSPH10B2, RHBDD1, DPYD, PPM1A, GDPD1, MYLK3, GAL3ST2, FAM222B, NACC2, PNMA2, ALG6, SUPT3H, TMEM106B, MUTYH, ABCA13, ZNF669, DOCK10, MARVELD3, ZNF682, NEK9, COL9A1, C19orf38, MORC4, GABARAPL2, MICU3, SMIM24, TNFSF4, B4GALT6, UNC93B1, PYROXD1, FADD, ZNF280D, UBE2H, TMEM33, SLC25A36, EBP, WBP1L, CRIPT, ZNF428, ABAT, GRIPAP1, KDM2A, FAN1, CMIP, TMEM119, OTUD3, C19orf44, AEBP1, HCCS, NT5M, GDAP1L1, SC5D, ZBTB4, CDC20B, FAM199X, RPS29, TRAK1, TOP1MT, FERRY3, GIMAP5, SCAMP1, GNPDA2, SMARCB1, LTN1, RIPK2, ASB6, CALCRL, MBNL2, IKZF5, ZSCAN2, PRMT3, METTL15, PYM1, RLIG1, COX17, SVIL, DEPDC7, ALDH2, PTH2R, KATNIP, CEP15, INIP, GALNT16, STN1, ZMIZ1, ORC4, IL21R, VDAC1, BAG4, ADCYAP1, WLS, NOP16, ZNF641, ZBTB40, MVP, NPEPPS, ZNF442, PSMD11, GGACT, PRMT2IP, KLRC4-KLRK1, SLC12A6, DGKG, FPGT-TNNI3K, DNAAF9, EIF4A1, MAP4K5, RHCE, LRP8, THAP2, CENATAC, KLHDC9, BGN, ATOSA, PCBP2, ZNF267, SGSM1, CLTCL1, RPS4X, STPG1, RAB14, FASTKD3, RGMA, RDH16, RPL28, OARD1, HYLS1, LAMA1, UBE2E2, TMEM62, MAST2, ADAM32, ZNF746, ST7L, HGS, GPR180, BRINP3, MMP14, EEF1B2, FYN, GFRA1, C17orf58, BTBD16, VWA8, ZSCAN16, RXYLT1, POC5, AKR1C3, ZNF91, RNF113A, PABPC1L2A, VAPB, IRGM, TPD52, SLC22A8, STAU1, NT5DC1, KIFC1, RET, FOXO6, LIMK2, TSEN15, DMRTC1B, CCNB1IP1, ZNF718, EPHX1, MDN1, DHFR, SSU72, PLEKHA2, NT5DC3, VASP, LRRC41, ADH1B, ITPR3, MTMR6, PLA1A, NUP62CL, EIF3B, LMBRD1, CYFIP2, EFCAB12, SAE1, SCYL2, ZNF445, FANCB, ZFYVE16, NDUFV2, GPLD1, ABL2, ANKRD13C, TCEA2, ADAMTSL4, SLITRK2, PCDH11Y, ZNF470, THSD7B, KCNJ9, RAB30, RTN4IP1, NFYA, BZW1, MED23, YLPM1, LYSMD4, PEX11B, TBC1D9, RSBN1, GRAP, ESD, SLC6A20, PLAAT5, NT5C3A, BRD4, ZNF639, FARSB, TMEM185B, QTMAN, MGAT1, EIF3H, MAL2, ESR1, PAK4, CCDC89, DNAJC14, FBL, ST14, TMEM161B, VCPIP1, CLCN7, SERPINE3, EPHX2, INSRR, ACER1, KRT10, TDRP, GOLM2, HMBOX1, WNT2, PTP4A1, PRKRIP1, ZNF749, DCAF17, ZNF202, DENND2B, SLC6A11, TMPRSS15, MRAS, ABLIM1, ZNF562, CBLB, RBPMS2, ACTR2, LOXL2, TRIM24, YWHAH, SGTB, SLC30A7, SERAC1, ANKRD54, RPL12, FMNL1, FMO3, GAA, LRRC69, ERRFI1, CLVS2, LRP10, PIGN, PBX4, SERP2, ZDHHC2, TOGARAM1, SPTAN1, ABCE1, GNAS, LYRM7, DUSP9, DENND11, ATG4C, HDAC7, ALK, TOPBP1, DMAP1, MTMR2, ZSWIM3, LRBA, KCNK9, COMMD2, MND1, BCL9L, CDH26, KCNK15, ZDHHC13, ST20-MTHFS, ZNF714, GPANK1, GIT2, EPM2A, OR9A2, RABGEF1, BYSL, STMP1, THOC5, ZNF407, NDUFA8, EIF2B2, SCAF8, HNRNPA1, SMURF2, AGAP2, PAXBP1, CCDC134, BCAS3, FAM120AOS, ZNF613, SRRM2, SF3A3, ATP1B2, SEZ6L, METTL1, COMMD1, RAP2C, INTS14, ALDH1L1, CLNK, RND1, FHL5, PDCD4, MAML3, NCAN, TESK2, PEX6, MED25, PARL, NCF4, CHD3, C1orf115, CLU, CSDC2, WAS, TLN1, TEX11, MTCH2, RAD9A, ARPP19, SUB1, THEMIS, MSI1, ADO, TRPV5, EIF2D, NACA, ZNF471, UBL7, ZNF573, ENO1, UQCC4, BAG3, FLNA, SEMA6A, ATXN7, EYA2, CBLN4, ATG10, DEGS1, NRAS, BCAP31, TM9SF2, SRSF7, UBASH3B, MASTL, INAVA, TRMT61A, MZT2A, CTSV, RBBP8, PIF1, PRKCZ, CHST11, ADAMTS6, RPL31, BCAT2, CCDC120, CHM, DUSP28, DNAJB9, RSL24D1, GOLGA8M, GNA12, ZBTB44, TSPEAR, RAMP3, ULBP2, FBXO3, RPRD1A, PRCD, TBCEL, RPL27, CDH20, GATM, COTL1, LMO3, UVRAG, KICS2, CDNF, EGLN3, ISCA2, TRIM8, TADA1, BRI3, LIN7C, ZNF676, CMKLR1, CPA6, BTBD6, PIGF, MBD2, AP5M1, USP40, RPE, NSD1, CLIP1, AASDHPPT, DMRT3, SPEN, FAM168A, STKLD1, MTMR7, DDIAS, PLP2, ZBTB35, COQ10B, LURAP1L, PPP6C, PRELID3B, MIMS2, TM2D3, TFAP2E, ZNF414, CREG1, H2AC20, PSMF1, ASF1A, TFB1M, BICRAL, ILRUN, ZXDC, ZBED8, PRMT6, WFDC1, ZZZ3, PSMD6, UBE2B, PTGDS, DCPH1, FBXO6, SOX30, IL32, MANEA, POLR2K, NOTCH2, RFX4, PHRF1, UBXN7, GEMIN8, TCEAL7, DHX8, SUFU, MTREX, SSH1, ABHD14B, NWD1, LAMP3, PRKAG2, RXFP1, NEIL2, SLC6A12, RBM19, APEX2, STK24, NEMP2, ZNF654, PTPDC1, FADS1, ZNF77, LAMC1, A2M, DIPK2A, SLC15A5, RXRA, RRN3, HSD17B13, NDUFAF8, PSMG1, SORBS1, VIT, ALDH1A1, SCARB1, INPP5D, TWF1, TRAPPC2, OSTM1, RFX6, KLRC2, MBNL1, DAW1, TANGO6, NAP1L1, L3MBTL4, WNK3, MYOCD, PLAC1, DDHD1, HUWE1, AK7, SLC66A1, ODF2, MAPKBP1, CCDC15, FIG4, PRDM15, VIM, ABHD4, EFNB2, SLC25A25, RPL13, TSKU, GIN1, FBXL15, DTWD2, DPEP2, ISLR, ZNF106, DCBLD1, ATP5PD, RPLP1, LRIT3, C12orf60, GTF2IRD2, SERPINF1, MYT1L, MTSS1, SALL2, TOR2A, DNM1, TRAF3, RGS12, ZNF83, MKNK2, CEP97, MARCHF1, BTD, SLC71A2, RFK, DDX1, LYPLAL1, EXOC8, GALR1, KLRF1, NALCN, ZNF592, ALG9, CLSTN1, ILF3, WDR13, KBTBD8, PFKFB1, SLBP, CAB39L, CLEC16A, RBM28, ID2, SLC35A5, NPRL3, KDM4A, MOB3A, RPS21, TRPM3, FGF18, ZNF589, KLF11, MED9, ABHD14A-ACY1, POP5, SVIP, TXNDC11, RSRC1, RALGAPA1, PHF5A, ROR2, DGLUCY, FBXW2, MITF, UBR3, CBFA2T2, BTF3L4, PCYT1A, DPP3, PRDM1, HDAC1, SLC46A3, C1orf52, SRRM3, BMI1, TRMT1, SERPINB11, MTX2, CELF5, VAX2, GPHN, YIPF4, SLC13A3, IGHMBP2, AUH, HPGD, KYAT1, PTCD2, MZT1, AZI2, TBC1D2, NAIP, CPT1A, FBN1, TAF4B, EIF4B, DUOXA1, SCUBE2, CYP7B1, CASP9, PPP2R3A, MTTP, IL4I1, KMT5B, VSIR, MON2, TDRD7, PRKD2, HSPA8, TPK1, PPP2R5A, FAM171A1, EPPK1, JAKMIP1, KRABD5, TMA7, AIPL1, SUPT20H, LZTFL1, MLXIP, MARS2, ANPEP, TPH2, ARHGAP39, NAV1, CELSR1, ARID1A, CLEC2L, GPALPP1, YTHDF1, NPAS3, CRH, BCL7A, SCGN, TARS2, ARMC1, MAP2K1, ACOT1, NBPF26, TNRC6B, GPR22, ZNF275, MACF1, FAHD1, EXOSC2, ZFHX2, MAP3K14, PLS3, VWCE, ALOX5AP, SH3RF1, CCDC12, RPL6, DACT2, ABRAXAS1, TTC13, ORC3, EAF1, NMNAT2, MRE11, GMFB, CFAP77, HYOU1, PTGIS, BMPR1A, C1orf21, SRR, GHRHR, PHGDH, PLCD1, RUVBL1, RICTOR, PPM1G, GJB7, PITPNC1, CYB561, NEURL4, MRPL3, BHLHE41, DRD2, SCRN1, UBXN2B, SPRYD7, KCTD21, H4C8, ZNF257, RPA2, DDAH2, CCDC73, SLC8A1, LRR1, PHF21B, PPFIA1, SRM, ACOX3, GFI1B, ARMC7, VCP, SASS6, MRPL28, INVS, FRK, IGF2R, NPR3, KCNIP1, CORIN, HERC1, GCKR, WASHC1, TRPM6, ENTPD3, PEX26, PDXDC1, CHFR, ZNF696, TMEM70, TPTE2, ZFP69, DIPK1A, NUDT3, TTC5, SMIM19, FANCL, NDUFA6, ALOX12B, OLFM1, PPP4C, EFCAB14, POC1B, ZNF785, SLC29A3, OR2L13, ZCCHC7, PMEPA1, RABL3, TIMP3, THAP8, SPPL2A, TMEM64, GPRIN1, RPA3, CBL, DHRS12, NME6, TMEM87B, KLRB1, PRPSAP1, PLEKHA3, CLEC17A, GFM1, GPR137C, TMEM201, FGFRL1, C3orf80, ZNF800, EFCAB11, TMEM209, EID1, EMID1, DR1, ZNF493, GNL3L, IFT38, SLC22A6, SCRN3, IFITM3, PSMD5, STOX1, SLC22A24, ATXN2, KCNMA1, GDNF, NCAM2, TOMM70, H2BC21, KIAA1217, TSC1, ZNF398, NIPA1, FBLN1, TAX1BP3, ATP6V1G1, UBE2Q1, SI, GSKIP, SCG3, TACR3, THEM4, DKK2, AACS, FBXO10, ZNF729, GNG10, BCL6, CEP250, VPS53, CSF1R, GLRB, MICOS10-NBL1, KCNMB2, ENDOU, ADD2, SERTAD2, ZNF528, STMN1, SCO1, CHMP4B, TMEM200B, WWOX, PAQR3, PRKN, DYNC1H1, GPATCH8, JPT1, SCOC, EMC4, NSD2, ANKRD28, ZNF317, FBXL5, HIF1AN, PRPS2, DESI2, DAAM1, POR, PRDM8, AEBP2, IL1RAPL1, INSM2, CES3, RPL3, ARHGAP42, EIF4EBP1, MARF1, TRAF4, TRAPPC11, SNX33, FCHSD1, FHOD1, LRMDA, KLHL24, TACC2, MARK4, CEBPZOS, ZNF770, SMARCD3, CEP44, KLF6, SMIM10L2A, PHEX, TXLNA, HINT2, NR5A2, AKNAD1, SQLE, CYFIP1, CUTC, TCF20, PPP1R36, TMTC2, ASRGL1, PHYHIPL, SYT9, ASCL1, DNMBP, C1QC, RNF14, MEX3B, TRIM23, TRAPPC13, THUMPD3, MAN1B1, DNAJA4, SULF2, PPP1R1B, SNX21, TARBP1, ATL1, FOSL2, XRRA1, RBM42, ALG10B, FGF5, CNPY4, LPCAT1, NCOR1, CYP4A22, ARB2A, CDKL2, RNF170, CHST12, TPM3, KBTBD7, ADCK2, SPTBN1, RUFY1, CEP89, MSI2, RARRES2, LIX1L, BCL11B, TMEFF2, UBE2S, YIPF5, SIRT4, USP38, TBC1D8, MOV10L1, MARK3, CMTM2, DNAJC19, GALNT13, UBE2E3, SLC25A37, ACSBG1, JKAMP, PPP1R26, CDK2AP1, MERTK, ZBED5, TMPRSS3, TRMT2B, PRPF4, CMPK2, EIF1, DCTN1, CAV2, TBC1D1, IDI1, EIF4E2, ITSN1, DOC2B, ZNF586, POLM, IFT20, NDUFS1, IFT46, INTS2, NFKB1, B3GLCT, RFX1, SLC10A7, ABITRAM, CUL5, CHIC1, KLHL32, HACE1, GATC, C2orf69, MAP7, CWC15, SLC43A1, STAT3, SNAPC5, SPCS3, PTP4A2, PTK7, TENT2, API5, USP4, ZNF678, NLRP14, FUBP3, IFT70A, PBXIP1, PDE6D, MBD4, PHF8, ATP6V0A1, DIMT1, PLXNA2, EIF2B5, SOCS7, CELF4, UQCRH, ECPAS, THBS4, WDR55, OPA1, NEIL1, AFTPH, LRRC23, SCEL, ATP1A2, PPEF2, LIPH, FKTN, NLRC3, JOSD2, NOL6, ZBTB6, DLAT, PTPRK, DDX11, CLXN, ARL5B, PCNP, POMK, ACIN1, RBM14-RBM4, RAPGEF6, IGSF11, FKBP4, DIPK1B, GTF3C3, THAP10, CSF1, FN1, METTL24, SRP9, PGPEP1, ELP4, XPO4, PRXL2A, FPGS, NSMCE2, GFOD1, C2, OXSR1, RPRD2, SLC35F5, ATP5PF, IGFL2, SH2B2, TLN2, HAUS2, MATK, LMTK2, NUDT15, TTF2, GFM2, MID1IP1, ST3GAL6, SLC3A2, LARS1, TOP3B, PRKCA, TYRP1, TRAPPC6B, GPA33, ZNF207, RFWD3, HSD17B14, RNF216, BBS10, EPHA10, SHISAL1, CENPT, THOC6, RBM18, PTPRU, ETFB, TSPAN31, TRAF1, WDPCP, KANK2, CFL2, ANKRD23, SECISBP2L, USP12, KRT5, BPNT2, SUCLG1, ASS1, FNTB, PCDH9, JADE1, ZNF10, CALR, SLC35E2B, CADM2, TBP, YRDC, CALN1, INTS9, TRAPPC12, BPGM, PPP2R5D, SLC5A4, UBE2A, PHETA1, AKAP13, BUB1, CHRNA5, SEC22B, SDK2, ING5, RAB22A, PRPF6, DUSP12, RHOA, ZNF32, SCN11A, ALG10, PHTF1, NUDT17, PRRC1, JAGN1, TRPV6, PCDHB12, HS3ST5, ZNF880, SESN1, LAT, C1S, SRI, DBH, LRRC40, ZNF22, ARHGAP35, GET1, ITFG1, TUFT1, MDC1, NRBP1, CD109, ARHGEF9, HEYL, PCDHB15, RNF217, DNAH5, ARMC10, RAD1, SUSD4, C4orf50, CLASP1, AIP, AXL, ZNF529, FBXO42, BEX2, DLST, GPRASP1, G2E3, POLA1, PRICKLE2, RPL18A, PLD5, GYG1, C6orf120, TDRD10, RNPS1, HK1, SMC1B, SUGCT, SMIM13, TMEM126B, TAF4, ZNF879, SERPIND1, DUSP23, ZNF526, GOLGA3, NIPSNAP3A, DYNLT3, SMG6, SENP1, FBXO9, NTAN1, TOR1AIP1, FIRRM, COPS8, SEPSECS, SLC39A10, CRYGS, ZNF512B, RTF2, SNF8
